Paper: PMC6278374
Gene lists read by software from the paper's tables and supplementary files (Rummagene). Names were converted to human gene symbols, whatever the organism studied; row order is not kept.

Column: or-41-01-0191.nxml--Gene_symbol
Caption: to develop the PPI network and investigate the hub genes of the yellow module (**Table I**)  Hub genes (n=30) contained in the yellow moduleCOL1A1aCOL5A1aCOL1A2aFN1aCOL3A1aCOL6A3aCOL5A2aTHBS1aSPARCaCOL11A1aABCA1ADAMTSL1BET3LBTBD19ADAM12AEBP1BGNC1QTNF5ADAMTS12ANTXR1BICC1C1QTNF6ADAMTS2ARHGAP22BMP1CCDC71LADAMTS3ATP10ABMP8ACD248
Genes (30): ABCA1, ADAM12, ADAMTS12, ADAMTS2, ADAMTS3, ADAMTSL1, AEBP1, ANTXR1, ARHGAP22, ATP10A, BGN, BICC1, BMP1, BMP8A, BTBD19, C1QTNF5, C1QTNF6, CCDC71L, CD248, COL11A1, COL1A1, COL1A2, COL3A1, COL5A1, COL5A2, COL6A3, FN1, SPARC, THBS1, TRAPPC3L
